Paper: PMC5710942
Source: Rummagene, which extracts columns of genes from supplementary tables. Genes are given as human symbols even where the study used another organism, and not in the table's order.

Column: oncotarget-08-91516-s002.xlsx-Sheet1-gene_symbol
Caption: single cytokine activator of STAT3 that was highly correlated (r >0.75) with CD163 expression (**Supplementary Table 1**)
Genes (211): HLA-DRA, ANXA1, AOAH, NCF2, OLFML1, ITGAM, HCK, SPARCL1, EFEMP1, DOCK2, ARHGAP18, STAB1, C1orf162, CALCRL, HNMT, FCGR2B, TRIM22, PDCD1LG2, DOCK8, CCR1, MS4A6A, TNFSF10, RNF144B, GPR65, GGTA1, SLC7A7, TMEM47, VSIG4, SYK, TLR1, VCAM1, ENTPD1, WWTR1, C1R, NPC2, CPM, C3AR1, BST1, PDK4, SCIMP, CMKLR1, ALOX5, CYBB, APOL1, RFTN2, GRAMD2B, CPQ, C1QB, CLIC2, NNMT, MGP, PRSS23, C1QA, SRGN, CD4, TBXAS1, C1S, MYO1E, LY96, HCLS1, FLI1, MYOF, TAGLN, GMFG, GLIPR1, CFH, HAVCR2, SLC15A3, LPAR6, IFITM1, SLC9A9, IFITM2, TLR2, STOM, MRC1, CTSZ, MERTK, CXCL16, NPL, MYO1F, CLEC7A, SQOR, SELENOP, RNASE1, CD74, PLA2G4A, CFI, TGM2, IGF1, CD300A, EPSTI1, ABCA1, BST2, HLA-DMA, IGSF6, IL10RA, FPR3, CD163, TLR4, SPARC, CTSD, UTRN, FCGR2A, CASP4, TGFBR2, C2, IGFBP7, EPS8, THBS1, AIF1, NIBAN1, RBM47, LGALS9, SLA, GBP1, FCER1G, GPR34, GIMAP8, FBLN5, C1QC, SLC40A1, PSMB9, SAMD9L, SASH1, GBP3, MAF, MAP3K8, LAIR1, S100A10, MNDA, F13A1, SP100, FCGR3A, GPX8, IFITM3, TGFBI, APOL6, TRIM38, HLA-E, RHOJ, IL1RAP, LGMN, LY86, GIMAP5, CYBRD1, CTSB, CASP1, HLA-B, ADGRF5, HLA-DPA1, A2M, SAT1, NCKAP1L, OSMR, UBA7, VAMP8, MR1, PLBD1, ARHGDIB, ADAP2, ECM2, PSMB8, HLA-DMB, FGL2, SLCO2B1, ACSL5, B2M, TFEC, FPR1, IFI30, MLKL, TYROBP, SKAP2, PLEK, IL1R1, ADORA3, CTSS, RNASE6, DAB2, APBB1IP, MSR1, CYTH4, CTSL, HLA-DPB1, TMBIM1, LAPTM5, CRISPLD2, MCTP1, LXN, HLA-F, PDGFC, ALDH1A1, CARD6, CSF1R, GSN, EVI2B, CD14, CD68, CD53, STEAP4, ITGB2, FCGRT, LCP2, PECAM1, CD86, LILRB2, AXL, CD84, CD180, GIMAP4, FOLR2
